Paper: PMC8595893
Source: Rummagene, which extracts columns of genes from supplementary tables. Genes are given as human symbols even where the study used another organism, and not in the table's order.

Column: mmc2.xlsx-InDelible_Variants-Unnamed_13
Caption: accurately resolves both breakpoints, length, and variant type for 86.3% (126/146) of such clusters (**Table S2**)  Table S2. De novo variants or variants of unknown inheritance identified as part of this study
Genes (138): BRPF1, ZEB2, DPF2, SON, SIX3, FGD1, CLTC, BPTF, TCOF1, COL4A3, WAC, RERE, OTX2, BCOR, PRPS1, SPTAN1, ALX4, SOX3, PIEZO2, PTCHD1, ACTB, SLC35A2, UPF3B, FMR1, MAMLD1, ARID1A, NR2F1, BCL11A, NKX2-1, RAD21, STXBP1, ARID2, COMP, NHS, ANKRD11, TCF4, TWIST1, TBX3, TSC2, LEMD3, ARX, NONO, COL2A1, ARID1B, CDKL5, ASXL3, GDI1, KAT6B, GLI2, FZD5, SHANK3, CD96, SCN8A, COL11A1, RARB, NRXN1, PTCH1, DVL3, SLC6A8, AHDC1, TRAPPC12, OCRL, CUL4B, KMT2A, THRA, FRMD7, ACAN, DMD, AUTS2, CREBBP, ADAR, TRIP12, SATB2, CHD7, FOXC1, TBX1, ATRX, ZNF462, NR2F2, PDHA1, KMT2C, MECP2, NIPBL, ATP6V1B2, ZIC2, CTNNB1, GRIN2B, PAX2, DLG3, ZBTB18, GLI3, CHAMP1, FOXC2, SYNGAP1, STAG1, HNRNPU, RASA1, SHOX, PPP2R5D, CCDC78, EBF3, DMPK, NOVA2, SETD2, PURA, SLC6A1, KAT6A, KIF2A, MED13L, KMT2D, ELN, HDAC8, HIVEP2, SRCAP, HPRT1, SETD1A, FOXP2, SYN1, RPS6KA3, MEF2C, COL1A1, TWIST2, SMC1A, EP300, GRIN2A, BMP2, GNAS, FOXP1, CAMTA1, PUF60, CASK, PCDH19, MYCN, RUNX2, NAA15, SMARCB1, UBE3A, NSD1

Column: mmc4.xlsx-Inherited_Variants-DDG2P
Caption: the same two senior clinician geneticists as for our de novo analysis detailed above (**Table S4**)  Table S4. Inherited variants identified by InDelible
Genes (10): COL9A3, CD96, KAT6B, RERE, CCDC78, FBN2, ITPR1, LRP5, DMPK, LEMD3
